Paper: PMC10987645
Gene lists read by software from the paper's tables and supplementary files (Rummagene). Names were converted to human gene symbols, whatever the organism studied; row order is not kept.

Column: 41598_2024_Article_54655.nxml-Table_1-Gene_name
Genes (22): ASAH1 AXL BCL2 CBLB CDK5 CDK7 GFPT1 KCNT1 KDM6A LATS1 MC2R MDM4 NT5E PARG PARP14 POLQ PPARA PPM1D PRMT5 PRODH2 TYK2 VCP
